Source: Rummagene, which extracts columns of genes from supplementary tables. Genes are given as human symbols even where the study used another organism, and not in the table's order.

Genes (8): GPNMB, MMP3, PLAUR, SRC, TET1, TET2, TET3, ZEB1
Column: 41419_2018_Article_802.nxml--Gene
Caption: ZEB1MMP3GPNMBCtBP1PLAURSRCTET1TET2TET3P0

Paper: PMC6037705
